Paper: PMC8626230 (part 1 of 2)
Gene lists read by software from the paper's tables and supplementary files (Rummagene). Names were converted to human gene symbols, whatever the organism studied; row order is not kept.

Column: mmc2.xlsx-3-Unnamed_1; mmc2.xlsx-3-Unnamed_2
Caption: a dominant proportion of myeloid cells, particularly neutrophils and monocytes/macrophages (Figures 2A and S2E; **Table S2**)  Table S2. Cluster-specific marker gene lists from the scRNA-seq analysis, related to Figures 2 and S2
Genes (92): LIPA, ACP5, VCAN, ALOX5AP, MAF, CD84, BIRC5, FPR1, FCN1, S100A8, PLAAT3, CD14, CMKLR1, TGFBI, TYMP, PLA2G7, CENPA, GNG5, SELL, SPRED1, FBP1, CCL2, CD9, LSM7, PMP22, SERPINB9, ITGB8, COL8A2, NUPR1, SDC3, GCHFR, LGMN, S100A12, ITGAM, MARCKS, HTRA4, INHBA, CD52, VMO1, LPL, CD93, IDH1, MKI67, DPYD, CLEC5A, GPNMB, RIGI, MATK, NPL, SPP1, DDX21, CTSB, TGFB1, CCR2, APOBEC3A, CALR, A2M, SLAMF8, GPD1, CALM1, APOC1, CES1, CD163, ABCC3, CXCL8, GSN, PPIC, MYC, FMN1, OLFML2B, MARCO, FABP4, HS3ST1, NFKBIA, FCGR3A, CCL13, HLA-DRA, S100A13, NRP1, SLC25A37, FN1, APOE, EVL, MME, HSPA5, MERTK, CCT5, NAMPT, TOP2A, TREM2, MRC1, ADAP2

Column: mmc2.xlsx-4-Unnamed_1; mmc5.xlsx-3-Unnamed_2
Genes (1610): ZNF568, ESRRB, POU2F3, FOS, ZNF280C, MYBL1, ZNF546, ZNF775, ZNF211, MXD4, VAX2, ZXDB, EBF4, RFX1, ZNF578, TSHZ1, ZNF77, ETV5, PRDM12, ZNF597, POU3F1, SCRT1, ETV4, BCL11A, ZNF250, SOX9, FOXH1, TCF7L1, TCF3, SOX2, MEF2A, TCF24, RBSN, ZNF660, STAT6, NCOA1, TEF, ZNF189, ZNF830, ZHX1, NEUROD1, CPXCR1, ZNF488, ZNF558, MSX1, ZNF275, EVX2, ZNF704, ZNF705G, HELT, MYT1L, THRB, PLAGL1, ELK1, ZNF366, ZNF345, ZNF341, KLF6, ZNF222, ZNF292, NR5A2, SOHLH2, KLF13, TIGD4, ZNF14, HMX1, CGGBP1, HEY2, SP4, YY2, POU4F3, SP1, ZSCAN23, ONECUT3, GLI3, BSX, FOXP1, CENPX, POU5F2, ZNF440, FOXB1, ZNF627, SKI, ZNF888, KLF16, NFIA, ZIC3, NEUROG2, KLF10, SCML4, ZIC2, MEOX1, ZFX, ZNF544, HMGA2, PEG3, OSR2, ZNF35, ZNF623, HOXD9, NPAS4, HOXD13, HOXA13, ZNF721, SNAI3, ZFP64, SOX10, GCM1, IKZF2, FOXO4, ZNF213, GATA4, RXRB, ZNF23, RFX8, SOX7, FOSB, ZNF547, UBP1, GTF2IRD1, ZNF69, ZNF407, ZNF584, ZNF256, LEF1, HLX, ZNF157, ATOH8, ZNF705D, ZFPM2, ZNF837, ZFP57, ZNF805, ZNF480, BATF2, ZNF140, MBD4, ZNF560, ETV6, ZNF783, RFX5, LCORL, ZSCAN21, ANKZF1, ZFAT, FBXL19, ZNF732, ZNF438, GLI4, HOXB2, PRDM6, ZNF772, IRX1, ZBTB12, MESP1, BARX2, NFXL1, RHOXF2B, NR4A3, LHX5, ZNF766, CDX1, BCL11B, ZNF33A, ZNF700, BAZ2B, TGIF2LY, ZNF83, ATF2, RBPJ, NR1I2, DZIP1, THAP11, NME2, CIC, DPF1, EMX2, ZNF18, ZNF611, NR5A1, ZNF618, EGR2, SP9, CREB3, HSF1, ZNF441, ZFP62, ZNF502, L3MBTL1, TFAP2C, TCF4, ASCL2, PHF20, TCF12, GTF2B, ZNF527, GATA2, ZFP30, ZNF154, MYBL2, TTF1, NR2F1, ZNF576, ZNF224, ZNF671, ZBTB45, TBX22, BBX, FOXI1, ZNF484, ZNF672, ZNF792, ZNF417, ZNF600, ZSCAN16, HNF1A, ZNF462, OSR1, MAZ, ZSCAN5B, NR2C2, RFX3, EEA1, ZNF705B, THAP7, NR4A1, SIX5, NFATC3, ZNF474, MLXIP, ZNF726, ZNF138, THAP9, ZIC4, ZNF41, TBX20, PAX1, ZNF566, PHF21A, MYF5, FOXP4, PITX3, GATA5, ZNF221, ZNF98, ZNF552, TCF7, FOXK2, SP2, ZSCAN9, GSX2, HES6, DMRTC2, FOXC2, IRF8, SMAD9, SP100, ZBTB11, ZNF236, ZBTB7B, TET3, SCX, TBXT, FOXJ1, TP53, TFAP2E, ZNF260, HBP1, SEBOX, ZNF205, POU4F2, ZKSCAN7, JDP2, ZNF280A, TWIST2, MAFA, NEUROG3, RXRA, HSFX1, SETDB2, HOXC8, DMBX1, DNTTIP1, ZNF669, ZNF541, PROX1, NFX1, DLX6, FOXG1, LIN28B, ZNF510, E2F3, ZNF577, AKNA, PITX1, JRK, TGIF1, TRAFD1, ISX, TBX15, KDM2A, TFAP2A, POU3F3, NR3C2, ZSCAN5A, ZNF655, ATF4, DLX5, ZNF763, KLF2, HES4, FOXN1, ZNF846, ZNF132, SOX14, IRF9, ZNF662, AIRE, FOXF1, ZSCAN10, EBF1, ELF5, ZNF883, ZNF670, NR1H3, TCF23, ZNF396, DMRT1, ZNF93, ZNF57, ZNF454, ZNF844, MYC, TAL1, MIXL1, ZNF391, PATZ1, ZNF333, ZNF728, PPARA, FOXA1, ZNF699, CHAMP1, GLMP, REL, RXRG, ZNF416, ZNF843, THAP5, BNC1, NRL, ZNF879, FEV, KDM5B, HOXB3, ZNF208, ERG, ZNF19, ZNF620, GTF2IRD2B, FOXF2, ZHX3, TBPL2, ZNF79, ZNF582, ZBED11, NFATC4, ZIK1, LYL1, ZNF493, ZNF26, CEBPB, ZNF823, KLF14, HMGN3, CLOCK, ZNF836, KLF8, ZNF696, FOXL2, ELF4, STAT5A, LHX4, CTCF, ZNF875, ZNF383, RLF, ZNF727, ZNF608, ZNF668, FOXD4L6, TBX2, ZNF716, CEBPE, ZNF492, SMAD4, ZFHX3, ZIC5, ZSCAN12, ZNF831, NR2E3, ZNF12, DNMT1, SP8, RUNX2, ZNF425, VSX1, ZNF563, LBX1, TFCP2, CBX2, JAZF1, ZNF675, TBX6, GRHL3, SKIL, BMAL2, ZNF592, HSF5, ZNF266, ZNF653, ATMIN, ZGLP1, OVOL3, HSF2, ZNF800, ZNF331, NFE2L3, HOXD12, ZNF615, ZNF519, ZNF746, ZNF491, ZNF443, ZBED2, FOXJ2, ZNF461, ZNF296, IRX4, HIF1A, ZNF777, UNCX, ONECUT2, USF1, TF, ZNF74, SOX21, ZNF217, MEOX2, ZNF34, ZNF816, HAND1, ZNF641, KAT7, ZNF526, NFKB1, ZNF316, HOMEZ, MYSM1, SLC2A4RG, GRHL2, ZNF605, HMBOX1, ZNF451, MYCN, POU2F2, ZNF587, SPIC, DBP, ZNF714, ZNF575, ELF1, NHLH2, BMAL1, GSC, ZBTB14, ARID3A, NFAT5, BARX1, HNF4A, ZNF75A, ARHGAP35, ZNF629, RFX4, ZNF264, L3MBTL3, ZNF785, NR1H4, ZNF625, ZNF581, RARA, ZNF257, THAP8, GATA6, GBX2, SMAD1, ZNF112, ZNF263, OLIG2, NFYA, GLIS2, MYPOP, NR0B1, HOXC9, ZBTB5, CENPT, ZNF10, E2F2, PGR, ZNF827, ZNF713, ZNF799, ZNF695, AKAP8, ZNF202, HOXA9, ZNF667, REXO4, ZNF554, ZFP90, MEF2D, KCMF1, USF3, TLX3, ZNF773, YBX2, ZKSCAN3, ATF3, ANHX, ZNF630, ZFHX2, TEAD3, E2F8, ZNF429, ESR1, GMEB2, ZNF358, NFIL3, NR1I3, BRF2, ZNF500, RORB, BARHL1, FOXB2, ZNF420, ARID3C, ZNF808, PLAGL2, ZBTB6, HOXA10, RUNX1, ZNF518A, ZNF707, ZNF683, IRF3, ZNF287, ZNF571, ZNF771, ERF, RFX7, ZNF652, TCF21, NCOA2, MYOG, ZNF646, KLF1, ZNF852, ZNF181, ZBTB18, JUNB, PRDM8, ZNF418, SOX8, ZNF7, GATA1, PHOX2B, SP110, HIC1, ZFP82, ZKSCAN2, ZNF300, SOX4, FOSL1, NR1D1, ZNF770, ZNF548, MESP2, LIN54, PROP1, PA2G4, PIN1, GBX1, TIGD3, ZBTB24, ASCL3, TBX10, SIM1, ZNF408, ZNF850, KLF11, RARB, MTERF3, SNAPC4, DMRT3, FEZF2, E2F7, ZNF501, ZIM3, NHLH1, IRF2, SMYD3, NANOG, ZNF28, KLF7, FOXD4L3, ZNF599, ZNF251, HOXC11, MYF6, OTP, FLYWCH1, ZNF90, EN2, BAZ2A, ETS2, NR2E1, ZNF735, ZFP69B, ZNF20, HIVEP3, HOXB6, AHRR, ZFP1, MTERF1, ZNF549, HOXB9, ZNF446, ZNF677, ARID5A, NACC2, SRF, ARID2, ZFPM1, NR2C1, GTF3A, ZNF616, ZBTB40, ZNF596, SOX13, STAT5B, ZNF791, TAL2, SRCAP, MYNN, ZSCAN26, IRX5, ZNF142, E2F5, SETDB1, ZNF230, BNC2, PAX6, ZNF528, ZNF664, PURA, PRR12, ZNF311, BHLHE40, CPEB1, IRX6, BHLHE22, PAX9, RELA, ZNF445, ZSCAN20, SP7, THAP3, TFDP3, JUND, PAX2, PBX4, ZNF80, ZFP91, OTX1, DRGX, FOXC1, ZNF765, HOXB13, PKNOX2, SCMH1, RUNX3, CEBPG, ZNF169, ZNF175, ZNF530, SGSM2, ZNF133, MKX, DBX2, ZBTB26, ARID5B, GLI2, ZNF81, OLIG1, ZNF124, DDIT3, SPI1, SPDEF, ZNF235, FOXQ1, PRDM16, ZNF540, GATAD2A, DOT1L, TRPS1, HOXB1, CEBPA, ZNF496, SIX6, HOXB5, SHOX, ZNF551, ZNF282, ZNF302, EVX1, ZNF268, PRDM5, MSANTD4, SOX11, KLF15, ZNF2, ESRRA, ZFP41, FERD3L, CEBPD, ZNF804B, SKOR2, PBX2, ZNF75D, BCL6B, HMG20B, ZNF821, RFX2, PRDM10, LMX1A, ZNF521, KIN, ZNF285, IRF5, ZNF621, VENTX, ZNF276, SETBP1, ZSCAN4, ZMAT4, HSFX2, LEUTX, ZNF708, GMEB1, HOXA2, GATAD2B, ZBTB21, HESX1, ZNF776, ZBTB25, ZKSCAN4, NR2F6, ZBED4, SHOX2, SP140L, SMAD3, ZBTB39, ZNF248, ZBTB33, TOPORS, MAFK, HSF4, ZNF143, NFE2L2, ZNF585A, TBX1, HHEX, OVOL1, RORA, ZBTB41, ZNF442, RBCK1, ZNF606, ZFP2, ETV1, ZNF286A, ZNF101, ZNF644, HOXC4, ZNF17, MTERF4, TCFL5, ZNF710, ZNF469, ZSCAN32, AHCTF1, RAG1, MBNL2, ZEB2, ZNF514, ZNF724, EBF3, FOXI2, IKZF5, PAX5, CREM, IRF7, ZNF572, ZNF845, ZNF385A, SP3, DMRTA1, TSHZ2, ZNF284, ZNF550, ZNF595, DLX3, SOX18, ZSCAN31, NEUROG1, NEUROD4, ZNF410, NFATC1, RBPJL, FOXD4, ZNF609, ZNF516, RORC, STAT3, TET2, NPAS3, HES1, ARID3B, ZNF512, DACH2, ZNF184, ASCL1, ZBTB2, THAP4, ZNF512B, ZKSCAN8, ZFP69, HAND2, ZNF329, ZBTB7C, ZNF398, CUX2, ZBTB44, ZNF813, ZNF891, ZNF740, ZNF680, ZNF574, PLSCR1, ZZZ3, ZNF613, KDM2B, ZNF782, ZNF44, SCAND3, ZNF513, EGR1, MNX1, ZSCAN29, NFATC2, ZNF471, TBX4, CRX, PHOX2A, CSRNP3, TBX3, EGR4, ZNF676, ZNF121, XPA, SALL4, ZNF682, ZBTB10, NOBOX, ZNF135, CARF, ZNF780A, ZNF428, RREB1, ADNP2, HOXA5, HMGA1, VSX2, CEBPZ, SRY, SREBF2, FOXS1, ZNF195, ZNF507, HOXD11, ETV7, TFEB, TERF2, ZNF787, ZNF674, ZNF579, LIN28A, TFEC, DUX4, ATF6B, ZNF557, PREB, FOXK1, WIZ, ONECUT1, FOXN4, HNF1B, RELB, OLIG3, MYRF, FOXI3, DMRT2, CDX2, ZNF281, ZBTB3, AKAP8L, TFDP1, ZNF404, POU5F1, RBAK, FOXO6, GZF1, THYN1, KMT2A, PTF1A, SMAD5, ZNF232, MECP2, HOXA1, MSX2, SCRT2, PBX3, ZNF280B, TSC22D1, SNAI2, TBX18, ZNF534, ZNF254, ZBTB42, ZNF737, BCL6, ZNF624, ASCL5, ZNF146, ATF1, ZNF479, GFI1B, GFI1, HOXC5, TFDP2, ZNF460, ZNF229, ASCL4, ZNF304, ZNF24, ZNF610, EMX1, HOXC6, HES2, ZNF556, FEZF1, LBX2, ZBTB9, GPBP1, ARX, HOXC10, ZNF267, NPAS2, ZNF141, ZNF22, TSHZ3, HOXD10, SPIB, ALX1, ZNF277, HES7, TIGD6, DPF3, IRX3, OTX2, PRDM13, FOXD2, ZNF750, ZBTB47, SOX3, ZBTB37, POU6F2, TP63, STAT1, SOX30, ZNF385D, ZNF394, RARG, ZNF790, SOX12, ZNF385C, TLX2, MAFB, ZNF780B, ZNF449, KLF4, TEAD2, ELF3, FOXP3, NR4A2, VEZF1, ZNF99, ZNF648, ZNF589, USF2, YBX1, ZNF536, FOXL1, ZNF365, TCF15, CDC5L, MTERF2, ZNF30, ZNF718, EOMES, ZNF354B, ZNF114, ZSCAN1, AHDC1, ZNF691, LHX8, BHLHE23, MEF2C, ZNF561, THAP10, TFCP2L1, MLX, ASH1L, NFE2L1, LTF, ZNF761, ZNF573, RAX, ZNF678, ZBTB4, HMX2, ZNF223, ZNF565, ESR2, SIX2, ZNF43, SOX17, HIVEP1, ZNF384, GLYR1, HOXD8, ZNF786, HOXA3, CTCFL, ZNF532, PAX7, ZNF317, ZNF705A, ZNF598, ETS1, OVOL2, ETV3, LHX3, ZNF747, ZNF431, ZBED1, MBD1, AEBP2, TGIF2, ZNF570, PPARD, ZNF789, ZNF497, HOXA6, ZNF395, CXXC1, ETV2, ZNF559, ZNF587B, FOXJ3, CREB3L4, TIGD2, MLXIPL, ELK3, ZNF860, ZNF749, MEIS2, ATF7, ZNF215, CENPB, ZNF334, ZNF165, MYCL, CREB3L1, ZNF337, MSGN1, HMG20A, VDR, ZNF518B, FOXA3, ZNF569, EN1, ST18, LHX6, ESRRG, ZNF70, HEY1, MBD3, CREB3L2, ZNF182, ZMAT1, ZNF784, ZSCAN30, ZNF503, IRF4, SNAPC2, SIX4, SON, CAMTA2, TBX5, RHOXF1, ZNF117, AEBP1, ZNF324, ZBTB49, RAX2, CDX4, ADNP, REPIN1, ZNF234, ZNF219, TFAP4, JUN, PPARG, ZNF354A, ZNF426, SOX1, SP140, SALL1, TBPL1, CXXC4, ZNF658, NFYB, GTF2I, ZNF227, TCF20, KLF17, GABPA, NRF1, ZNF506, HIVEP2, PCGF6, ZNF697, TRERF1, SOX6, LHX1, ARNT, MNT, PRRX2, ZNF679, ZNF439, NFIX, INSM1, LMX1B, BACH2, HSFY2, TBP, HOXC13, ZNF774, ZNF626, ZNF654, ZBTB32, ZNF529, ZKSCAN1, ZNF793, ZNF717, ZNF382, KLF3, ELK4, ZNF174, E4F1, FIGLA, MECOM, ZNF207, KLF12, ZBTB8A, THAP12, ZNF485, ZNF433, NFKB2, ZNF385B, SPZ1, DEAF1, CREB3L3, ATF5, MXI1, ZNF283, SNAI1, ZNF280D, ZBED5, FOXN2, ZBTB8B, HNF4G, FOXE3, PCGF2, ZNF703, MXD1, GTF2IRD2, NCOA3, FOXD4L1, ZSCAN2, NAIF1, SOX5, DPRX, MITF, ZNF155, ZFP37, PLAG1, REST, ZNF335, POU2AF1, TBX21, ZNF487, ZC3H8, ZNF148, RFX6, HES5, BACH1, MEIS1, ZNF84, GATA3, ZNF665, IKZF4, CCDC17, E2F4, ZNF45, ZNF804A, HIF3A, HOXD3, WT1, ZNF343, GLIS3, FAM170A, CSRNP2, ZFP3, LHX2, BHLHA9, ZNF841, MAX, FIZ1, ZBTB34, SIX3, ZNF66, TWIST1, NR3C1, ZNF197, ISL2, INSM2, FOXD4L4, HOXD1, ZIC1, ZNF320, SALL3, ZNF511, ZNF567, HOXC12, NR6A1, ZFP42, ZNF692, ZNF92, ZBTB48, ZSCAN25, ZNF273, DMTF1, ZNF48, ZBTB43, AR, ZNF71, MSANTD1, ZNF594, SATB1, MBD2, RHOXF2, ZNF85, HLF, PRDM1, HIC2, FOXR2, TERB1, ZUP1, ZBTB46, TFE3, CBLL2, GLI1, CREB1, FOXD4L5, ZXDA, ZNF483, ZBTB35, POU1F1, PAX3, CUX1, SPEN, ZNF318, PITX2, ZBTB7A, ZNF473, FOXD3, ETV3L, POU4F1, AHR, PDX1, ZNF814, ZNF350, POGK, ZFP14, ZNF76, ZNF768, PRDM9, STAT4, ZNF33B, DLX1, NEUROD2, CHCHD3, GCM2, ZBTB17, IRF1, DR1, ZBTB38, TP73, SKOR1, HOXB4, FOXM1, MTF1, HOXB8, ZNF687, LCOR, ZIM2, YBX3, BATF3, SALL2, ZNF853, TPRX1, TBX19, ZEB1, NFIC, IRX2, ISL1, FOXN3, PURB, ZFP92, HOXA7, ZNF585B, ZNF324B, PAX8, TET1, CSRNP1, E2F6, ZFY, ZFP28, TIGD5, ELF2, ZNF107, ZNF711, GRHL1, ZNF423, ZSCAN18, MAFG, ZNF564, TLX1, LHX9, ZNF764, ZNF878, MYRFL, DACH1, ZNF649, KLF5, PHF1, XBP1, EPAS1, EGR3, ZNF177, ZNF214, MAF, ZXDC, MXD3, ZNF729, TERF1, FOXO1, FOSL2, ZNF160, SATB2, THAP1, FOXO3, ALX3, ZNF468, TFAP2B, SNAPC5, PROX2, ZHX2, ZNF586, ZNF688, BPTF, MGA, DMRTB1, MTF2, BARHL2, POU2F1, SIX1, ZNF730, GSX1, ZNF619, PAX4, SOHLH1, ZNF8, POU6F1, ALX4, ZNF432, YY1, ZNF354C, MBD6, CC2D1A, ZNF367, ZNF580, HOXB7, ZNF778, HSFY1, ZNF865, ZBED6, NR1D2, ATF6, NPAS1, ZNF681, ZNF326, TIGD7, TIGD1, MZF1, ZNF239, ZNF397, PRDM4, DUXA, DRAP1, CREBZF, ZSCAN5C, SP5, ZNF319, ZNF555, ZFHX4, ZNF226, NANOGNB, NANOGP8, ZNF322, ZNF835, NFIB, THAP2, ZNF607, HMX3, FOXP2, ZNF274, ZNF444, ZKSCAN5, ZNF684, ZNF614, NKRF, ZNF525, ZNF346, ZNF180, ZNF91, ZNF524, PRDM2, ATOH7, MYOD1, ZNF430, ZSCAN22, HOXA4, ZNF233, ZNF253, NFE2, ATOH1, FOXR1, JRKL, TEAD4, ZNF347, PRDM14, BATF, BHLHA15, SIM2, ZBTB16, CENPA, PRDM15, ZNF3, HOXA11, TEAD1, TCF7L2, ZNF362, KMT2B, GPBP1L1, ARNT2, STAT2, PKNOX1, HES3, ZNF212, NFYC, ZNF37A, IKZF3, EHF, ZGPAT, ZBED3, GLIS1, ZNF25, ZNF490, CAMTA1, SAFB, CXXC5, ZNF225, HOXD4, VAX1, MEF2B, TBR1, NEUROD6, ZNF829, ZNF467, HINFP, ZNF709, L3MBTL4, ZNF470, ZNF689, SREBF1, FOXE1, FOXD1, THAP6, PBX1, TGIF2LX, MSANTD3, ZNF543, GSC2, ZBTB22, IKZF1, POU5F1B, ZNF880, MSC, FLI1, ZNF414, ESX1, TFAP2D, NOTO, ZNF517, THRA, MEIS3, ZNF100, ZNF701, E2F1, NR1H2, ZNF32, ZNF706, CREBL2, DLX2, SP6, DMRTA2, POU3F2, PURG, CASZ1, CREB5, HEYL, PRMT3, TMF1, ZNF415, PRRX1, ZBTB20, ZBTB1, DBX1, ZNF436, IRF6, CENPS, ARGFX, ZNF628, KLF9, DLX4, ZNF486, MYT1, NR2F2, MAFF, ZNF419, MYB, SOX15, ZNF16, ZNF583, KCNIP3, POU3F4, SAFB2, EBF2, FOXA2, ZNF736, ZNF136, ZNF134, BHLHE41, ZNF639, ZNF562, HDX, ZNF200

Column: mmc6.xlsx-Phosphoproteome-Gene_names
Caption: IAV induced distinct changes in the host proteome, particularly at 18 hpi (Figure 7C; **Table S6**)  Table S6. Total proteome and phosphoproteome data and gene set enrichment analysis (GSEA), related to Figures 7 and S7
Genes (2213): ILF3, EIF4A3, ARMCX6, SF1, WDR62, KDM3B, FOXO3, LIN54, NUP88, BRD1, DMAC2, TERF2, SMARCAL1, NFE2L2, VAV1, MIS18BP1, MINK1, CEP128, PPFIBP2, RAB5C, ZNF326, LRWD1, NUP107, CAMKK1, TNIP1, MX2, PFKP, ITFG2, PDLIM7, KLC4, NUCLEOLIN, PRP4K, BICD2, NAGA, ANXA4, PGAM1, ICAM1, SYNE1, NCKAP5L, PEA15, SYAP1, ELMO1, UBE4B, ANXA6, DHX29, METTL16, PTPRC, CDKL5, MAFG, ANXA1, SH3GL1, ARHGAP18, EXOC8, RFX8, MYO1F, MARCKS, BMP2K, TDRD7, ZNF638, TNRC18, RPL18, NUP210, EVI2B, DCAF10, DCTN2, SSRP1, PKN1, PCNT, DDX3X, SMAP2, PAICS, BAG3, PFDN4, ADAM17, GATAD2B, PIWIL3, RPL19, ATF2, ZBTB21, ARID5A, YBX1, PALM3, GBF1, ARHGEF6, ELL, ARHGAP19, BCL11A, LMOD1, RCSD1, NCOA3, STXBP5, DPP9, EP400, PPP1CA, MIDEAS, PPFIA1, CUX1, SETD1B, PANK2, CTNND1, HSF1, ISCU, ZNF740, CD44, ZBTB17, DOCK4, TPI1, ARHGAP15, SLCO4C1, SH3BP1, STT3B, APBB2, RGL1, STX7, SRSF7, PAPOLG, AIFM1, WDR24, TOB2, NOPCHAP1, USP49, PLEKHM1, PTBP1, ASXL2, PELO, BLTP3B, DMXL2, CTPS1, RASGRP2, CCNL2, KPNA6, NFKB1, EMB, PFKFB3, OFD1, NUP214, TANK, PPP6R2, CNNM3, RNF220, AP2A1, MADD, FLNB, RIPOR1, OLAH, REEP4, SNRPF, MAP4K5, CSTF2T, KMT2D, ACTR8, PFN1, KSR1, SARNP, MAP4K1, ARHGAP32, ZNF574, TKT, TBC1D25, KIF2A, GTPBP8, ATN1, FTSJ3, NIBAN2, DPYSL2, ILF2, BCL3, SBNO1, RPL4, MACROH2A1, TEPSIN, PNPLA6, CCNY, UTRN, PABIR1, LCORL, PAPOLA, SNX30, NCOR1, STX6, FOXJ2, RFC1, C14orf93, MBD4, DHX38, WBP11, CANX, TFPT, MLXIP, CCDC149, NISCH, HS1BP3, CLN3, ARL6IP4, MAPK9, NUP188, SEC22B, ZNF793, PARG, WDFY3, JAK2, TRA2A, SPTBN1, RERE, APPL1, EFCAB7, RPS13, ALDOA, TAF3, FOXK1, SLC4A2, HNRNPH2, FERMT3, PPP1R12C, TSLIG2, ATXN2L, CPNE3, MTSS1, PML, VASP, RNF169, GYS1, FYRD1, AMPD3, TINF2, ZC3H6, LCP2, WDR26, BOLA2, ARGLU1, CSTF2, FLNA, ZBTB1, ZNF408, ATAD2, BOD1L1, RACK1, PTMS, YRDC, MSN, VCPIP1, RIPK3, AKNA, TRPV2, BICRA, TRAF1, NCAPH2, GPKOW, UPF1, DTX3L, HMGN4, MLLT6, HIRIP3, SUN2, SNAPIN, RIPK2, KMT2C, PARP9, BLTP1, BICRAL, TACC3, VAV2, RNPS1, RPLP2, PPIP5K2, KCTD10, ELK3, GPATCH8, PLEKHA1, ARHGEF40, PAK1, RFTN1, SLBP, CLTA, SRF, RAB11FIP2, EMSY, HOOK3, TBC1D5, PPM1H, CTNNBL1, ACD, ZNF839, PCTP, HEBP2, SUPT20H, MAML2, EPS15, GIGYF2, NSFL1C, ADAR, SEMA4B, OSTM1, PHF2, SRSF11, UIMC1, GIT1, FAM9C, SAMHD1, HDGFL2, SGTA, CARD9, SART3, TLNRD1, APBB1IP, IFI16, ZNF792, RSBN1L, ADAM9, SRPRA, WAC, BMS1, SP100, KLF3, EHMT2, PPP1R15A, KHSRP, IFNAR2, MVP, SLC35H1, TRAM1, TIPE2, P2RY2, PRMT2IP, NFIC, TMF1, CNOT2, PAN3, PPIG, STAG2, SCAF4, CAP1, TTC7A, RABEP1, TPRN, CLPB, ANKRD35, ZFAND5, TRIR, TBCB, RFX5, NDE1, C5AR1, CCNL1, C16orf54, TDRKH, LAMA5, VPS13C, TRPS1, NBN, PTBP3, PARP10, CBLL1, FASN, IRF3, VDAC1, RREB1, MAP7D1, VDAC2, DBI, SEC23IP, QKI, TNRC6B, HNRNPH1, SNIP1, ATF7IP, ZNF316, MIER1, RABGEF1, FAM76B, PLIN3, DCAF15, LILRB3, TMPO, NRGN, ARHGEF11, FNIP1, PDCD4, ZCCHC8, HERC1, RBM4, NAIP, NCF4, PTDSS2, ADD3, LCP1, TBC1D9B, VIRMA, TMEM245, PRKD3, NRBP1, STK10, DYNC2H1, TAB3, COPA, RAD9A, SNX29, SMARCD2, TRMT1, SETD2, DEF6, RAN, IL1B, SCAF11, GMIP, SSBP1, CAAP1, SNX11, GNG2, ENGASE, MED26, KANSL3, METTL3, IGSF10, UNK, CASP7, MON1B, KIF1A, HDAC7, PPME1, RB1, NAB1, ZNF384, FCER1G, NUP98, CEBPB, RIF1, BTF3, PGM1, MICALL1, SRSF2, DOCK5, KMT2A, RTCA, CTR9, NAGK, HNRNPDL, SET, STX11, SBNO2, IWS1, KCTD12, TYROBP, PSEN1, PROSER1, SHC1, ARFGAP1, EEFSEC, TNFAIP2, UBE2J1, ZNF592, SUPT16H, PNISR, KDM2A, FKBP15, P2RY8, PCK2, PGM2L1, TSC2, TFDP2, CHD8, INTS3, MAPRE2, ZSWIM8, MRGBP, H1-4, DENND3, PADI4, POP1, FYN, TAOK3, VAV3, ARHGAP24, WDR7, AKAP17A, LATS1, HARS2, WDFY1, IL16, CCM2, CHCHD3, GSTO1, NCOR2, MYH9, VPS50, GGA3, NEDD1, ARHGAP45, ELANE, PCF11, SVIL, CDK13, ANKRD13D, DENND1A, MCM5, WDR33, HPS6, ZFP36, MYO6, HDGF, ORC3, IRS2, NLRP1, GLDC, TBC1D4, NCAPD2, PHF3, MED1, SIGLEC10, NOP58, RMDN3, MTA3, MARCKSL1, BCL9L, MAPKAPK5, EPN1, ATXN3, NHERF1, PTPN7, USP8, PRKAR2B, PRKAB1, PRKAA1, C9orf78, TPM3, SYTL4, UBAP1, TOP1, NAA10, PPM1F, PRAG1, NHS, GPR183, S100A4, MSH6, CASP10, PRDX5, RANGAP1, SSH1, HNRNPM, PPP3CB, NFIL3, CAMK1, LDLRAP1, WDR13, ABCF2, STK24, TUBA4A, TMSB4X, PDHA1, FAF1, SUCO, SPTAN1, RALGAPA1, HMGN1, PPP2R5A, G3BP1, SASH1, TBC1D10A, CAMKK2, LTB4R, INTS10, USP15, GGA1, CHD9, FKBP4, MOB1A, NTHL1, DYNC1I2, DCP1A, SHKBP1, SLC29A3, JMJD6, WRNIP1, AHCTF1, ZNF385A, DENND4A, FILIP1L, HIRA, WTAP, JUNB, TLK2, PEX16, SUPT5H, EEF1D, SNU13, CARHSP1, THOC2, CEP350, MAP3K1, NDRG2, BASP1, RPL24, PIK3CG, BCLAF1, MAPRE1, TUFM, SEC13, CXorf38, PDE4DIP, GOLGA2, NOP2, FBXO42, PARN, ADSL, BCLAF3, LPXN, NAP1L4, MAP3K2, ANKRD17, GTF2F1, STAT3, AKT2, SPATA2L, HNRNPC, ZNF565, CEACAM1, OSBPL11, INTS15, WIZ, GAB2, CDK9, NF1, CPEB4, DIAPH1, FYTTD1, SUGP2, RTN1, CHFR, XIAP, SURF6, TAGAP, CEP41, FCHSD2, GPI, HCLS1, TNS1, RPTOR, TAOK1, TFEB, TAF12, SMARCA4, RASSF3, PLEKHF2, FHOD1, HSH2D, TBC1D1, MRTFB, NIN, LIMK1, CDV3, TOMM22, STAM2, RPL34, LIMA1, CREB1, ZNF24, HDAC1, LMTK1, MTFR1L, CNTROB, RFLNB, SORBS3, PHF12, ABCE1, PLEKHO2, ZBTB7A, SP2, SYNJ1, UNKL, BLOC1S4, RALGPS2, SRRM2, EHBP1, DDX3Y, GAPDH, PLCB2, CDK7, PHETA1, ARHGEF10L, HNRNPA2B1, CCDC82, SYCP1, RBM23, PTTG1IP, NUDCD1, BRAF, YLPM1, HEATR3, SAMSN1, ZKSCAN1, HDAC6, PTK6, WDFY4, ACAP2, RRP12, MPST, KANSL2, PTPN18, RPL37A, CBX8, OAS2, BRD4, IRAK2, COMT, PGRMC1, NOTCH2, MAP1S, RABL6, SRCAP, H4C1, TRRAP, SMCHD1, TMEM201, SND1, RALBP1, FCHO2, ZNF708, USP10, SRSF1, TIAM1, ARHGAP27, APOBR, SAFB2, SEC24B, HK3, CHD1, ZNF609, NEB, FFAR2, TOE1, R3HDM1, CD2AP, IDO1, PPP1R9B, PRKCE, CPSF1, NF2, TRAFD1, SLC8A1, KAT6A, MYO18A, RALGAPA2, AIF1, TBC1D15, RBM15B, KLC1, VPS37A, PSIP1, PALM2AKAP2, TRPM7, SNX27, ZC3H18, PIK3R5, MCM2, RAD23B, ARL6IP6, HIPK2, NUMB, GNPTAB, RUNX2, GSTP1, HTATSF1, FERRY3, ETHE1, HMBS, THOC5, GPSM3, BBS7, GP1BB, DCP1B, OVCA2, SPI1, SPAG9, DDX39B, FAM120A, CABLES2, KIF13A, ATG16L2, CRTC2, ACIN1, CHAF1B, TRAF3IP3, SMAD3, SYK, TMX1, MSL1, DNPH1, CLTC, NCBP3, FYB1, ARAP3, CD40, MAPK12, STX17, PCNP, TRIM33, SMG1, SIPA1L3, AGFG1, MAPK8IP3, FEN1, BLTP2, RRBP1, CCDC9, CFL1, SEC16A, CTU2, PI4K2A, SUMO1, SYNGR2, SIPA1, STX12, CAST, SELPLG, PPP6R1, SIPA1L1, ERF, ATG2B, SPG21, CEP162, PHF11, PATL1, C1orf174, HYLS1, NAV1, RRP1B, ZNF644, RTF1, MYCBP2, MED13, SNTB1, HADHA, SPAST, RPS9, RUSC2, FKBP5, PYM1, CUL4A, NLRC4, GCN1, STK32C, WDR1, C11orf96, TNIK, TEX2, ZNF516, ARL2BP, RBMS1, RBM27, PLXNC1, ZNF350, IMPDH2, PIK3AP1, UNC45A, NEK4, ARID1B, HNRNPA3, PGM2, ITSN2, AKAP9, FUBP3, COPS3, ANKHD1, PHIP, FAM117A, PEX19, TPTE2, STK17A, DUS3L, RPRD1B, ATG9A, SLC35B2, NUBP1, SYNRG, NUP35, FAM193A, PAXX, NOB1, PRRC2C, SP110, PIH1D1, PRKCB, DTX2, SMARCC1, HNRNPA1, HECTD1, MBD2, SMARCC2, SPEN, MARF1, FES, ACTL6A, LYST, RAP1GDS1, CEP170, RPS28, POLR2A, PSMC6, WASF2, DENND5A, CAT, NPS, CXXC1, SYNPO2, EIF2A, GATAD2A, EML3, L3MBTL3, EXOSC5, MTA1, NRDC, CD2BP2, PSME2, RPS27, OXR1, ATP13A3, STAT5A, RBMXL1, LATS2, RIC8A, IRF7, SP1, NCF2, DYNC1LI2, NUCKS1, ZNF692, MAP3K11, SLC7A6OS, MOCS3, FNDC3B, TSSC4, ATP11B, TLN1, PEAK3, FAM53C, PRKAG2, BABAM1, TOPORS, MAP7D3, PPP1R10, RNH1, SQSTM1, MFAP1, AHNAK, MTPN, ZNF768, ZZEF1, SLC12A5, NSUN2, CPSF4, USP45, PPM1K, DOK2, TFE3, MIER2, SPNS1, TPD52, NUCB1, MTG1, PLEKHO1, DGKZ, DNTTIP1, GTPBP1, ERBIN, ANKRD18A, EVL, CHAF1A, RAPGEF6, GPBP1L1, PPP2R5D, SLMAP, DTNA, ADGB, HSD17B4, DKC1, TAGLN2, MYEF2, KIF21A, FAM53B, INPP5D, DAPP1, MAVS, IMPDH1, SUSD4, RPL8, SRRT, SH3KBP1, FOXK2, NFIX, GPN1, WDR20, S100A9, MYO5A, TCERG1, PABPC1, LYSMD2, ZNF580, STX10, ZNF655, YTHDC1, ZSCAN29, THOC1, MIEF1, RPP38, RPS14, CDKN2AIP, MICAL1, EIF3A, LUZP1, G3BP2, PARP1, JPT1, KIAA0930, PLEC, KDM1A, RAB8B, MAP3K20, INTS6, ARHGAP9, ZNF667, ZNF512B, MAPK14, PWP1, MCMBP, KTN1, STK39, PDAP1, COL19A1, RBM25, EIF2AK4, TTYH3, CAMSAP1, SNAP23, MAD2L1BP, SLK, RPL23A, RCC1, CUL4B, RPL22, BAZ1B, HP1BP3, BUD13, NCOA1, PLCG1, TOP2B, ACTR10, UBR5, PLA2G4A, IQGAP1, FBH1, SLTM, AFF1, PTPN6, DMAP1, ARHGAP4, RANBP2, RBM17, SPECC1, NADK, CDKN1B, CSRP1, CCDC86, RAB3GAP1, ANXA5, BRD3, MTA2, NKTR, MDP1, PITPNB, RASSF2, CCSAP, IGF2BP2, MICAL2, ATP6V1G1, KIF1B, TJP2, NDUFV3, PTDSS1, ABL2, SNX16, DYNC1H1, UBAP2L, ZC3H4, PLEKHA2, PAG1, FLCN, RSF1, TLE4, MAP3K4, RANBP10, MIA2, PFKL, IGHMBP2, CHERP, DOT1L, CLASP2, MYBBP1A, PFKFB2, ZMYM3, PRDM2, TOR4A, VIM, KMT2B, ARHGEF7, CLIP2, IKBKB, ATL1, CBL, WDR44, HELZ2, LCOR, IRAG2, PPP1CB, RBBP6, GIMAP2, CLMN, SLAIN2, HDAC5, THRAP3, AMPD2, LAT2, CIZ1, FGD3, RPL26, SGPP1, THUMPD1, SHROOM1, CENPB, DSN1, TP53RK, EAF1, FRY, FUNDC2, PCBP1, GIT2, NFYC, SSH3, CABIN1, ATG2A, BRD8, NHSL2, RAP1GAP2, GAK, SBF2, ZC3H11A, RGCC, MARK2, TRIM22, DIS3, PLEKHA5, RASAL3, CENPA, ZZZ3, PLEKHG3, EEF1B2, MSL3, LRRFIP1, PECAM1, ELAC2, CHTOP, RELCH, ABL1, RMI1, H1-3, RPS6KB1, TFAM, CCDC88C, INTS5, RPL15, PXN, PITPNM1, MORC3, ARPC1B, LARP1, CASP1, DAB2, MTF2, BOP1, ARF4, UTY, TRIM28, BTG2, PRPF3, TBC1D2B, ARHGEF18, ZBTB44, RRS1, WDR77, ADAMTS3, RPS2, ZMYM4, DNMT1, PPP4R2, NFKB2, UBAC1, ARHGAP25, SFPQ, ZNF598, KLC2, CEP152, CIAPIN1, PTGER2, MARK3, PNN, RBM14, MEF2A, MKRN2, PCM1, CHD3, ZNF34, PMPCB, SCRIB, PAK2, DPH2, POLDIP3, PIAS2, ADNP, SH3BGRL3, CBX3, RNASEH2A, DSTN, PLCL2, DICER1, KLF13, ZNRF2, GRIK4, NUMA1, NCOA2, ARHGAP30, GRB10, EIF5B, HIVEP1, ASH2L, FGD6, CHAMP1, SLC43A2, FRMD8, EIF4EBP1, CEP135, CAD, NOSIP, HIPK1, GFPT1, PI4KA, TAB2, RPS6KB2, IDH2, SIRT1, LSM14A, CYBA, TNFAIP3, RECQL5, SAP130, ZEB2, H1-5, ESS2, YY1, PDXDC1, SLX4, FOS, KCNJ15, CCAR1, ANKS1A, NIPBL, STUB1, DDA1, CDC23, TALDO1, UBA1, TPD52L2, PRKAR1A, MAST2, IKBKE, MAPK7, ZBTB34, LAMTOR1, HNRNPU, WDR37, ROCK1, PGM3, PI4KB, SCYL2, CDC42EP3, DHX8, REXO1, KANK1, PKM, PTAFR, BORCS5, PDS5B, ATF4, GAPVD1, GPX1, CDCA3, FNBP1, LILRB4, PBRM1, DPYSL3, AKAP10, GRK6, LRCH4, SETX, RPL27A, OPHN1, ZYX, ROCK2, TTC33, RFX7, MDM4, USP54, CEP131, BCL2L12, CHMP2B, PTPN22, INTS7, ALKBH5, SLC25A20, NDC1, CCNT2, MAML1, CAVIN1, VPS52, FADD, LOXL2, EPC2, RBMX2, SLU7, EIF4G2, UBE2O, MTMR12, GAS2L1, HSD17B7, PRRC2A, PPP6R3, SLC12A6, BNIP2, FLII, STIM2, RNF123, PRPF38A, ZBTB40, CWC25, ABR, EDC3, ARAP1, NPM1, MAP2K3, KAT5, CEP250, ITPKB, ERCC2, NELFE, SLC27A3, RBM15, EEPD1, PHKB, ANKRD12, CLN6, GOLGB1, MAP2K2, NELFA, RAPGEF1, CEBPD, MTMR3, MYO9B, AKT1S1, DNM1L, PRPF40A, NUP155, SCFD1, EFHD2, ZKSCAN4, RPL12, RAB6A, RBM4B, SDE2, GLCCI1, RNPC3, ZNF318, KIF21B, PIP4K2A, FNDC3A, OSBP, UVRAG, DCK, HEXIM2, RBL2, G6PD, DENND4B, LRRC8A, ABCF3, UTF1, HSPB1, TSPAN10, ATR, GPR65, FLYWCH2, AKAP1, ULK1, CEP55, SLIRP, ARHGEF1, SMARCA2, FMNL1, ZC3H3, TNIP2, TNS3, RRAGC, MEF2C, MAPRE3, FOXP1, KLF4, TBC1D22B, SNW1, RGL2, PROSER2, CLASRP, FLI1, RBM39, RPA2, CENPL, SMAD2, STIM1, RPS7, POM121C, BRAP, SMG9, KDM1B, GTF3C2, NUFIP2, NEK1, ABCC1, SAP30L, MINDY1, TRIM21, PTK2B, NUP93, LSP1, NASP, JMJD1C, RUFY1, TRIM56, HYCC2, RTN4, DDX5, GPBP1, LMNB2, CTDSPL2, CDC42EP4, RPS6KA3, FAM13A, C19orf38, RHBDF2, TASOR, ZFYVE26, N4BP1, RBM10, SH2B2, VPS26B, TOR1AIP1, NAB2, WNK1, TCOF1, EDC4, ASAP1, SEC62, NSUN4, TSC22D4, HCFC1, NEK9, ANO6, PSMD1, IKZF1, POM121, SENP1, GRK2, SUGT1, DTNBP1, POGZ, LIMD1, MYPOP, ZDHHC5, KIFAP3, GOLGA3, ABCF1, KHDRBS1, SPIRE1, TARS1, PSMA2, RALGAPB, TRA2B, PYGO2, RNPEP, RB1CC1, RGS3, LMNB1, NELFB, LMNA, U2AF2, NSD1, MAP3K3, XRCC6, SF3B3, CCDC69, USP4, HSPH1, LTV1, TP53BP1, RGS14, DNAJC8, NUP50, SRSF10, SHTN1, MATR3, TGM2, SEC61B, RUBCN, TASOR2, RUNX1, DDX18, CRTC3, ATP13A1, PCYT1A, RSRC2, ZC3HAV1, TLE3, SEC31A, IL17RA, MINDY4B, DDX51, NKAP, MAP4K4, JADE1, FNBP4, HES1, PPP4R3B, MKI67, ARFGEF2, ZFYVE19, FOSL2, COIL, EXOSC2, EIF4B, AKAP11, RPS3A, POLD3, SRSF9, SRSF4, CCNK, SIN3A, C2CD5, ZBTB14, SLC16A3, RGS20, UPF3B, INPPL1, ELAVL1, PSMB10, ARAF, GPS1, ZFP64, EXOC7, PACS1, EBAG9, LIG3, MAP2K7, STRIP1, AKAP13, S100A8, EXOC1, ARHGAP17, DMXL1, DYNC1LI1, SRSF6, DENND1C, OSBPL7, SSH2, GLE1, KHNYN, ARID4B, ASMTL, BBX, ZRSR2, SPG11, TMEM131, NBEAL2, ARPC5, MBP, RBM8A, MNDA, THEMIS2, ATXN1L, SSB, GIGYF1, HNRNPK, RPL21, ATF7, MYO1G, ASPSCR1, HMOX1, ABI1, ICE1, SPN, SERPINB1, RALY, OGFR, ZC3HC1, LAS1L, INTS1, PEX14, VPS13D, AKTIP, PRKRA, TARDBP, FIP1L1, AP3B1, PSMD2, PLCL1, MYRF, ELF4, NECAP2, SLC4A7, SUB1, BLVRB, PPHLN1, ZNF687, CASC3, OLR1, MAP3K8, SRPK2, MTM1, ZBP1, DNMT3A, PPP1R3G, DCAF5, ENSA, CCAR2, RANBP3, MAPKBP1, HTT, TDRD3, SIK3, CYFIP1, UTP14A, ITPRID2, ZFYVE16, CREBZF, NIBAN1, DEAF1, RPS6KA1, RPL3, CAMK2G, RPRD2, CCNYL1, PILRA, PSMA5, CSNK1A1, KCNAB2, TRAPPC12, PODN, SNAPC4, SQOR, ILK, IQGAP2, STRN3, AAAS, USP39, ZRANB2, POU2F1, EIF5, HNRNPF, TRMT2A, KCTD5, WIPI2, USP24, HMGB1, CDK14, NCOA5, BRPF1, SMARCA5, SASH3, PPA2, RPS6KA4, ADRM1, UNC13D, PPIP5K1, DNTTIP2, RP2, TTC19, SEMA6B, CHD4, ARPC5L, SOWAHD, SUPT6H, IRF2BP2, BCORL1, SLC4A1AP, ZBTB37, RIN2, MSANTD2, FBXO4, CSDE1, KIF4A, AGO2, RAD21, EIF2B1, AP1AR, ARID2, GMPS, VAPA, PEX1, CCDC6, PRKCH, C1orf35, DTD1, STMN1, HBP1, CACYBP, NCK1, EIF4G1, MFF, PPP4R3A, ARPP19, NOP56, SAMTOR, PNKD, ATP6V1A, DISC1, DOK3, ATXN1, FSAF1, CCT7, RBM26, BAIAP2, SP140L, USP16, F11R, SYTL3, MPG, SIRT6, PLXDC2, DENND2A, DOCK11, UBR4, CEBPE, RTCB, BIN2, SKP1, NUP153, GAB3, APOOL, KBTBD11, ESYT1, CLASP1, AFAP1, NMT1, DDX17, ATP7A, CIC, MTMR14, ARHGEF2, DOCK2, CREBBP, RELB, FUBP1, RGS12, CWC22, PEAK1, BLM, HDAC4, PHF14, CRK, IFIT2, AP2M1, RPL30, TGOLN2, MEFV, PRKCD, PIKFYVE, EPB41L3, PHACTR2, HPS5, WIPF1, BRAT1, RPS17, YEATS2, NAA30, MTMR4, BCL2L13, BPTF, GORASP2, NDRG1, MAP4K2, PRPF38B, DBNL, ITGAM, MIA3, INTS12, MAF1, PIK3R6, BIRC6, PABPN1, LARP4B, RILPL2, EIF4EBP2, RPS6, ITGB2, PSD4, HMGXB4, PHC2, TFDP1, MCRS1, LSM11, NONO, TRMT6, COG5, GAS7, SCML2, PTMA, ATIC, DOCK8, ATXN7L1, MTMR2, PRR12, EPB41L2, ACSS2, SF3B1, STK11IP, AFF4, PRAM1, IRF2BP1, RPGR, RRP8, RIC1, HDLBP, TIMM50, PHRF1, NSD3, SAXO6, LGALS1, BZW1, CCDC88B, CDK16, SMG8, DYRK1A, REPS1, BAP1, EIF4ENIF1, ARID1A, TCF20, RAB6B, MAPKAP1, LRRK2, IQSEC1, RAI1, PTPN1, CGGBP1, TOP2A, OSBPL3, BAD, MTMR10, ZBTB9, GLYR1, SNX1, FMN1, FCHO1, PIAS1, SMCR8, EGLN1, C9orf72, MED13L, CDK11A, TELO2, IVNS1ABP, RAB11FIP1, ANTXR2, TPCN1, RIPOR2, RAB12, ELF1, KANSL1, STK4, HUWE1, FRA10AC1, LBR, KRR1, CARD8, DNAJB6, SYMPK, ARHGAP5, TPM4, ZFC3H1, NFX1, SOS1, BUB3, ANKLE2, TAF6, ZNF267, DFFA, UVSSA, ZMYM6, ELP4, PUM1, FPR2, XRN2, BAZ1A, TTF2, HNRNPH3, PSMA3, PPP1R18, CHORDC1, RAD54L2, VDAC3, RPL13, MYOF, PHACTR4, MEPCE, SPAG7, TJAP1, CTDP1, HPS4, ERC1, VNN1, CDC26, PIEZO1, CAPRIN1, PLEK, RBM3, HECTD4, RBM7, ACLY, MDC1, LNPEP, H1-2, TCP1, ADD1, SCAF1, VPS13B, ARHGAP31, EHBP1L1, PNPT1, NOLC1, TNPO1, KAT7, HNRNPL, PHF23, GTF2I, EP300, CERT1, LARP4, ZC3H14, ANP32E, OTUD4, SAFB, PPP1R12A, NUP62, SPAG1, SOWAHC, PCIF1, MTDH, OCIAD1, HIVEP3, ZFP36L1, LARP7, STAT5B, CARMIL1, S100A11, YBX3, VPS11, RPS3, GATA4, MACF1, SPHK2, EPS15L1, DPYD, ARFGAP2, TRIP10, FRYL, SOS2, ZNF185, MEF2D, TRIM25, MVB12A, TERF2IP, NDEL1, BORCS6, BRWD1, DBR1, PABPC4, SNRK, RAPGEF2, SCNM1, TRIP12, MECP2, CHMP4B, CBFB, DBN1, RASA1, ZMYM2, SNRNP70, RNF113A, ETV3, TBC1D22A, SRGAP2, DDRGK1, PAM16, RIPK1, OXSR1, SFSWAP, BIN1, SKAP2, RBM33, BCKDK, EHMT1, EIF2S2, CEP164, RGS19, XPO4, AGPS, CDK12, GSK3A, PRKDC, TOM1, GSDMD, STX4, RAVER1, RAB44, SP4, CEP95, PIK3C2A, TET2, ARMC10, KDM6B, DEPDC5, TRDN, APIP, NFRKB, ARHGAP1, PTGES3, CLIP1, USP20, CPSF7, CBFA2T3, PSMF1, POU2F2, KANK3, DDX56, CDK17, SAMD4B, MPLKIP, SYTL1, DPM1, SENP7, MAPK8, RNF31, GPALPP1, SON, UTP20, PCBP2, CORO1A, ANKRD11, RBMX, ASCC1, HNRNPLL, TRIO, KCNQ1, ETV6, TMC8, CCDC88A, EML4, C19orf47, OSBPL8, WDTC1, TP53BP2, DOK1, RPL23, TBC1D10B, ALG3, RRN3, NR2C2, SH2D3C, GTF3C1, VIPAS39, CUL3, AEBP2, PRICKLE3, DENND4C, HELZ, DEK, BACH1, PREX1, SCARF1, APC, EIF3J, MKNK2, ATP2A2, OAS1, ZNF639, CDC5L, ZNF518A, ABRAXAS1, DAP, HNRNPD, RPL28, GABPA, RFX1, CLMB, SMG5, C11orf68, TANC2, NEURL4, EIF4G3, RLF, LMO7, SAE1, PXT1, PRRC2B, WAPL, CSNK1D, DDX1, DEPTOR, ELP1, HNRNPAB, SF3B2, DUSP28, PDS5A, PPP1R3D, HCK, SLC9A1, SNRNP200, PRPF31, KDM2B, SLA, SNRPD2, CRYBG3, ITPR1, MAP4, PDLIM2, NFAT5, ANKRD13A, IRF8, ZNF148, SRRM1, SH3RF1, HOMER3, MTF1, LRRFIP2, MGMT, ARHGAP10, KIF13B, EIF3B, COPB2, NCOA6, PNPLA2, IMMT, VSIR, MGA, ZDHHC18, H1-0, DOCK10, AGAP3, FAM117B, EML5, ARID4A, SMC4, BAZ2A, SCAF8, BNIP3L, CCDC47, PTPN12, INO80C, CYBRD1, SAMD1, ZC3H13, DIDO1, MYSM1, ARK2N, TCEA1, RPL18A, RAB7A, EZR, CC2D1A, ACBD3, ARRB1, PRDM1, HAUS6, EPB41, ZMYND8, PRCC, GIMAP4, MIB2, TPR, EPRS1, RAB3IP, PUM2, IRF2BPL, BCL7C, LAP3, AK2, RPS18, BTG1, SCAMP2, PACS2, H1-10, AAK1, ZNF106, LRMDA, ARFIP1, DNAJC2, ZNF652, PHF8, HMGN3
